Paper: PMC10808971
Gene lists read by software from the paper's tables and supplementary files (Rummagene). Names were converted to human gene symbols, whatever the organism studied; row order is not kept.

Column: main.nxml-Table_1-Gene
Genes (11): TRAF2, KEAP1, TRAF1, TXNRD1, HMOX1, GCLM, FAS, IL23A, BIRC2, XIAP, NQO1

Column: mmc3.xlsx-SAINT_OUTPUT-Unnamed_1
Genes (223): AFG3L2, AARS2, SSR1, DNAJA3, KLHL17, GLUD1, HIGD1A, PRKCI, NCAPH, CBY1, PFKL, ZNF629, CTR9, TECR, GEMIN4, RPL14, MSH3, SLK, SQSTM1, TUBB2B, ASTN1, CYC1, ARHGEF2, KLHL2, MCC, ERLIN1, NUP88, SLC16A1, UBR4, ZNF263, PALB2, STT3A, NUP93, VWA8, AASS, CTTN, MAZ, MDN1, ALDH1B1, UQCRFS1, LGALS3BP, GAS6, NDUFS8, TIMMDC1, SEC61A1, RHOT1, POLR2A, ZNF146, NNT, NUP188, SLC25A10, AKAP8L, CDK13, ZNF260, SLC25A1, PRPF8, CHCHD4, BIRC6, HUWE1, APP, NSUN2, TDRD5, NOLC1, NDC1, DDOST, SLC39A7, CHD6, SMC1A, FARP1, RPN2, TRIM37, PGM3, TMEM33, MAP1B, MMS19, RPN1, RBFOX2, PRKDC, SLC25A13, GCN1, DHX9, DDX21, FANCI, SEC13, IMMT, APOBEC3C, ATP6V0A2, SRRM2, MSH2, CELSR1, DDX3X, SMARCC2, SCD, KRT19, CHAMP1, PGAM5, POM121C, SEC16A, NDUFS3, HACL2, COPB1, AIFM1, SMC4, NUP107, THEM6, BIRC2, RHOT2, HNRNPF, DPY30, ABCD3, NTPCR, KEAP1, AP2M1, CDK12, TFRC, SLC27A2, MATN3, PPP6C, FBL, DPF1, KRT18, CAPN2, ZNF420, ATP2A2, DNM2, NUP133, CUL1, COPG1, EMD, DDX17, IRS4, THOC2, ATAD3A, TUBA1A, P4HA1, AHSG, LAS1L, CTPS1, RAD50, ARF5, MCM3, COPE, RCN2, MAGED2, TRAF2, TUBB6, PHF6, FARSA, CEP170, TMEM160, MCM7, DPP3, PRDM10, NUP214, HACD3, CNBP, NIPSNAP2, DHCR7, SNX9, HSPA1L, TP53, SFXN1, ALDH1A2, WDR1, SPTLC1, VIM, NUP205, TUBG1, LARP1, CAND1, ABCB10, NDUFA5, SLC39A9, HAX1, SUCLA2, PIGT, SMC2, FBXL17, HDAC1, RANBP2, ACAD9, RPL6, TJP2, TBL3, TUBAL3, KHDRBS1, CDKN2A, USP9X, NOP56, NOP58, NDUFS7, ZNF740, COQ8A, AUP1, SNRNP200, OGFR, MATR3, CYFIP1, CHTF18, DIAPH1, NDUFA9, NFE2L2, NOC2L, ZC3H18, PGM2, NIPSNAP1, SF3B1, PCDHGC3, EIF4G1, GALK1, HADHA, RPL13, P3H3, RPL10, UTP18, RPL7, HNRNPH1, RPL13A, MTREX, HSD17B12, ACSL3, ATAD3B, DZIP1
